Source: Rummagene, which extracts columns of genes from supplementary tables. Genes are given as human symbols even where the study used another organism, and not in the table's order.

Genes (142): ABHD11 ACTA2 ADAM15 APLP2 APP ATP7B AXL AZGP1 BARD1 BBS2 BOC CALU CASP8 CCM2 CD302 CD44 CD81 CDH3 CDKN3 CENPN CHI3L2 CLTC CNN1 COL1A1 COL5A1 COL6A3 CRISPLD1 DAB2 DAP3 DAPK1 DENND2B DLG1 DMKN DPM1 DPYD DST ECE1 EGFLAM EIF4E3 ELF5 EPB41L2 ERBB2 FGFR1 FNDC3A GALNT7 GATAD2A GOLGA5 GSR GSTK1 IDH3A IL33 IL6ST ITGA6 KIAA1217 KRT7 LAMA3 LAMC2 LARS1 LDHA LIMK2 LMO7 LTAP1 LYST MAPKAPK2 ME3 MED13 MLPH MRPL48 MTA3 MTDH NASP NDE1 NEDD4L NET1 NFIB NFIX NISCH NOP53 NT5C3B NTN4 ODF2 PALLD PCM1 PDGFRA PFDN2 PFDN6 PGR PHTF2 PLA2G4A PLAGL1 PLAT POLR2H PPFIA1 PPP2R2A PSMB3 PSMF1 PTK2 RAB6A RANGAP1 RBBP7 RBBP8 RNF213 RPN2 RPS11 RPS6KB1 RPS9 SAE1 SAP30BP SCP2 SEC23B SERPINA3 SERPINE1 SERPING1 SLC2A1 SMC4 SNURF SNX1 ST6GALNAC6 STAU1 STAU2 SUMF2 TACC3 TAF4B TAGLN2 TAOK1 TBC1D1 TFB2M TMEM71 TNFSF12-TNFSF13 TPD52L2 TPM4 TRIM14 TRIM16 TSPAN3 UACA UAP1 UBN1 USP10 VTCN1 WIPF2 ZBP1 ZNG1A
Column: srep01689-s2.xls-S43b_MATS_overlap_GrpC-Overlap
Caption: Supplementary InformationSupplementary Files

Genes (1832): ABCA8 ABCB9 ABCE1 ABHD11 ABHD14B ABHD17A ABI1 ABL2 ACACA ACAP2 ACCS ACER3 ACIN1 ACLY ACSF2 ACTG2 ACTN4 ACTR2 ACVR1B ADAM10 ADAM9 ADAMTS9 ADARB1 ADCY3 ADGRG1 ADGRL2 ADH5 ADNP ADRM1 AFDN AFMID AFTPH AGAP3 AGPAT3 AGTRAP AHCTF1 AHCYL1 AHI1 AHSA1 AIG1 AK2 AKAP1 AKAP13 AKAP9 AKR1A1 ALDOA ALG11 ALG2 ALG9 ALKBH2 ALKBH3 ALPK1 ALS2 AMD1 AMMECR1L AMPD2 ANAPC10 ANK2 ANK3 ANKLE2 ANKMY1 ANKRD10 ANKRD11 ANKRD13A ANKRD17 ANKRD28 ANKRD46 ANO6 ANP32B ANXA11 ANXA2 ANXA5 ANXA6 AOPEP AP1G1 AP2A2 AP3D1 AP3M1 AP3S1 AP5M1 APAF1 APBB2 APCDD1L API5 APIP APOBEC3D APOL1 APOL2 APOL3 AR AREL1 ARF4 ARFGAP1 ARHGAP27 ARHGAP42 ARHGEF11 ARHGEF3 ARHGEF7 ARHGEF9 ARID1B ARID4A ARID4B ARID5B ARIH1 ARIH2 ARK2N ARL13B ARL5A ARMC10 ARMC6 ARPC1A ARPC2 ARPC4 ASAP1 ASNS ASPH ASPSCR1 ASTE1 ASXL1 ATAD2 ATAD2B ATF2 ATF3 ATF7IP ATG12 ATG16L2 ATG7 ATP11B ATP11C ATP13A3 ATP1B3 ATP2B1 ATP2C1 ATP5F1C ATP5MK ATP5PB ATP6V0B ATP6V1H ATP9A ATP9B ATPAF2 ATR ATXN2 ATXN2L AUTS2 AXL AZIN1 B3GALNT2 B4GALT3 B4GALT4 BANP BAZ1A BAZ2B BBIP1 BBOF1 BBS1 BBS9 BCAR1 BCAS4 BCAT2 BCL11A BCL2L11 BCLAF1 BCOR BCS1L BID BIRC3 BLOC1S6 BLTP2 BMAL1 BOC BOD1L1 BOLA3 BPGM BPHL BPTF BRD10 BRD9 BROX BRPF3 BSDC1 BTBD10 BTBD3 BTBD9 BTN2A1 BZW1 C19orf12 C1orf174 C1orf52 C2CD5 C5orf24 C6orf136 CA2 CALCRL CALD1 CALU CAMK1 CAMK2D CAMLG CANX CAPN10 CAPRIN2 CAPZB CARD8 CARMIL1 CARS1 CARS2 CASK CASP3 CAST CBFA2T2 CBLB CBR4 CBX4 CBY1 CCDC122 CCDC14 CCDC50 CCDC57 CCDC66 CCDC82 CCDC88C CCDC91 CCDC92 CCM2 CCNB1IP1 CCNC CCND3 CCNL1 CCNL2 CCNT2 CCT2 CCT4 CD151 CD36 CD44 CD47 CD53 CD55 CD63 CD74 CD79B CD81 CD82 CD99L2 CDC42 CDC42BPA CDC42EP1 CDC42SE2 CDCA7 CDH1 CDH11 CDK10 CDK12 CDK16 CDK2 CDK5RAP1 CDK5RAP2 CDK8 CDS1 CDS2 CDYL CEACAM1 CELF1 CENATAC CENPC CEP164 CEP170 CEP57 CEP63 CEP68 CEP83 CEP95 CERCAM CERS4 CERS5 CERT1 CFAP206 CFAP69 CFLAR CHCHD6 CHCHD7 CHD2 CHD4 CHD6 CHD8 CHKA CHKB CHMP2B CHP1 CHPF2 CHPT1 CHTF8 CHTOP CIDEB CISH CKMT2 CLASP1 CLCC1 CLDN12 CLDND1 CLEC2D CLIC1 CLK4 CLMN CLPX CMC2 CMTM7 CNIH1 CNOT2 CNOT7 CNOT8 CNOT9 COA1 COA4 COA8 COASY COG2 COG4 COL12A1 COL1A1 COL1A2 COL3A1 COL6A3 COL9A2 COPE COPS5 COPS7B COX17 COX20 COX7C CPAP CPEB2 CPNE1 CPSF4 CPSF6 CREBBP CREBZF CRELD1 CRELD2 CRIM1 CRIP2 CRTAP CRYZL1 CS CSAD CSF2RB CSNK1A1 CSNK1D CSNK1E CSRP1 CSRP2 CSTPP1 CTBP1 CTBP2 CTDSP2 CTDSPL CTDSPL2 CTNNA1 CTNND1 CTSB CTTN CUL2 CUL3 CXXC5 CYB561A3 CYCS CYLD CYRIA CYRIB CYTH3 CYTIP CYYR1 D2HGDH DAP3 DAZAP1 DAZAP2 DBR1 DCAF16 DCAF6 DCAF8 DCN DCTD DCUN1D4 DCUN1D5 DDR1 DDX11 DDX39B DDX3X DDX42 DDX46 DDX6 DECR1 DECR2 DEDD2 DENND10 DENND3 DENND4A DENND4C DENND5A DESI2 DGCR2 DGKA DGKH DGLUCY DGUOK DHRS4L2 DHRS7B DHX9 DIPK2A DLG1 DLG3 DLST DMTF1 DNAJA1 DNAJB14 DNAJB6 DNAJC17 DNAJC24 DNAJC5 DNM1L DOCK8 DOCK9 DPH5 DPP4 DPP8 DPY30 DRAM2 DST DSTN DTNA DTWD1 DTYMK DUSP10 DYM DYNLL2 DYRK1A DYRK3 EAF2 EBAG9 EBPL ECHDC1 ECHDC2 ECPAS EDEM1 EDRF1 EEA1 EEF1A1 EEF1AKMT2 EEF1D EEIG1 EFCAB11 EFCAB14 EFEMP1 EFHD2 EFNA1 EFR3A EFS EGLN1 EGLN3 EHBP1L1 EHF EIF1 EIF2S3 EIF3E EIF3H EIF3I EIF3K EIF3M EIF4A1 EIF4A2 EIF4B EIF4G1 EIF4G2 EIF4G3 EIF5 EIPR1 ELK3 ELL2 ELMOD3 ELP2 ELP6 EMP1 ENAH ENO1 ENOSF1 ENPP2 ENTPD1 ENTPD6 ENTREP1 ENY2 EPB41L1 EPB41L2 EPM2A EPN1 EPN2 EPS8 ERBIN ERCC1 ERCC6L2 ERCC8 ERF ERP29 ESAM ESM1 ESRP1 ETFA ETFRF1 ETHE1 ETS2 ETV3 ETV6 EVA1C EVC EVL EWSR1 EXD2 EXOC3 EXOC7 EXOSC1 EXOSC3 EXTL2 EYA3 EZH2 EZR F3 FAAP20 FAF1 FAM107B FAM114A2 FAM193B FAM204A FAM20A FAM221A FAM53B FAM91A1 FAP FASTKD4 FBH1 FBRS FBXL3 FBXO3 FBXO33 FBXO38 FBXO44 FBXO9 FDFT1 FEZ2 FGF13 FGFR1 FGFR1OP2 FGFR2 FHIP1A FHL2 FILIP1L FIP1L1 FKBP1A FKBP4 FLAD1 FLNA FLOT2 FLYWCH1 FMNL2 FMO1 FMO3 FN1 FNBP1L FNBP4 FNDC3B FOXK2 FOXN2 FOXN3 FRMD4A FRS2 FURIN FXR1 FYN FZD6 G3BP1 G3BP2 GABARAPL1 GALE GALK2 GAPVD1 GART GATA2 GATAD2A GCNT2 GCOM1 GCSAM GDPD5 GGACT GGCX GGT5 GGT7 GIMAP4 GIPC1 GIT2 GK GK5 GLB1 GLCCI1 GLIPR2 GLS GLT8D1 GLUL GMDS GMPR2 GNAI2 GNAS GNG2 GNLY GNPTAB GOLGA4 GOLGB1 GOLT1B GORAB GOSR1 GPALPP1 GPATCH2L GPBP1L1 GPCPD1 GPHN GPR160 GPS1 GPX3 GRAMD1A GRAMD2B GRB10 GRB7 GRHL1 GRK3 GSE1 GSTM4 GSTZ1 GTF2A2 GTPBP1 GTPBP10 GUCD1 GUCY1A1 GUCY1B1 GUK1 GYG1 GYPC HACE1 HADH HAPLN3 HBS1L HDAC7 HDLBP HEBP2 HECTD1 HELLS HELZ HERC1 HERPUD2 HIKESHI HIPK3 HIRIP3 HIVEP1 HIVEP2 HLA-B HLA-DMA HLA-F HM13 HMCN1 HMGA1 HMGCS1 HMGN1 HNMT HNRNPA1 HNRNPA2B1 HNRNPA3 HNRNPAB HNRNPC HNRNPD HNRNPH1 HP1BP3 HPS4 HSF4 HSP90AA1 HSP90AB1 HSPD1 HSPH1 HUS1 HUWE1 HYAL2 HYI ICE2 IDH3A IDS IFI16 IFI27L1 IFI44 IFI44L IFNAR2 IFRD2 IFT122 IFT43 IFT88 IL10RA IL16 IL18BP IL33R IL4R IL7R ILF2 ILF3 IMMP1L IMPA1 INPP4B INPP5K INTS12 IP6K2 IQCH IRF1 IRF6 IRF9 IRX5 ISCU IST1 ISYNA1 ITGA6 ITGB1 ITGB1BP1 ITGB6 ITPRID2 IVNS1ABP JADE1 JAG1 JAG2 JKAMP JMJD7 KALRN KANSL2 KARS1 KCMF1 KCNJ15 KCNMA1 KCTD20 KCTD9 KDM3B KDM4C KDM6A KDM7A KIAA0040 KIAA0232 KIAA0319L KIAA1191 KIAA1217 KIF12 KIF13A KIF16B KIF2A KIFC1 KIFC3 KIN KITLG KLC1 KLF7 KLHDC10 KLHL18 KLHL24 KLHL28 KLHL5 KMT2E KMT5A KMT5B KPNA1 KRIT1 KRT15 KRT7 KRTCAP2 KTN1 KYAT3 L2HGDH L3HYPDH LAMA5 LAMB1 LAMP2 LAMTOR3 LARP1 LARP4 LDB2 LDHA LDLR LDLRAD4 LEF1 LETMD1 LGALS1 LGALS3 LGALS8 LGMN LIFR LIMK2 LMNA LMO7 LRCH3 LRIF1 LRIG2 LRR1 LRRC28 LRRCC1 LRRFIP2 LRRK1 LRTOMT LSM12 LSM14A LSM14B LTA4H LTBP1 LTN1 LUC7L LUC7L2 LUC7L3 LY6E LYPD6B LYRM1 LZTS2 MACF1 MACROH2A1 MAGOHB MAK MAN1B1 MANBAL MANF MAP2 MAP2K3 MAP3K4 MAP3K8 MAP4 MAP4K4 MAP7D1 MAPK1IP1L MAPK9 MAPKAP1 MAPT MARCHF2 MARCHF7 MARF1 MARK2 MARK3 MATR3 MBD5 MBNL1 MBP MBTD1 MCAT MCCC1 MCCC2 MCEE MCF2L MCL1 MCM3 MCMBP MCOLN3 MDC1 MDH1 ME3 MEAK7 MECP2 MED15 MED6 MEF2A MEF2D METAP1 METTL1 MFF MFSD1 MFSD12 MIA2 MIA3 MICA MICOS10 MINDY3 MIOS MIS18BP1 MKNK1 MKRN1 MLPH MMP19 MMS19 MOB4 MOGS MOK MORF4L1 MOSMO MPHOSPH8 MPP1 MPPE1 MPV17 MR1 MRM2 MRPL3 MRPL37 MRPL38 MRPL55 MRPS17 MRPS27 MRPS6 MRRF MSL1 MTA1 MTDH MTERF3 MTERF4 MTFR1L MTHFD1L MTMR12 MTMR14 MTMR2 MTMR3 MTRF1 MTX2 MUTYH MX1 MXD4 MYB MYCBP2 MYL6 MYLIP MYO10 MYO18A N4BP2L2 NAA20 NAB1 NAB2 NABP1 NACA NADK NADSYN1 NAF1 NAMPT NAP1L1 NAP1L4 NASP NAT10 NAV2 NBAS NBPF10 NBPF15 NCALD NCK1 NCK2 NCOR1 NCOR2 NCS1 NDRG1 NDUFAF6 NDUFB2 NDUFS4 NDUFV1 NDUFV3 NECTIN4 NEK6 NELFA NELFE NETO2 NEU3 NF1 NFASC NFAT5 NFIA NFIB NFIC NFKBIE NFKBIZ NFXL1 NGLY1 NHERF1 NHSL1 NHSL3 NIN NIPA2 NIPAL2 NISCH NKTR NME1-NME2 NME4 NMRK1 NOAZFP NOC4L NOD1 NOD2 NONO NOP56 NOSTRIN NOTCH3 NPAT NPHP4 NPM1 NPTN NR1H3 NR2C2AP NRDC NRIP1 NRP1 NSD2 NSFL1C NSMAF NSMCE2 NSMF NSRP1 NSUN2 NT5C2 NUB1 NUBP2 NUCLEOLIN NUDT9 NUP35 NUP50 NUP54 NUP58 NUP62 NUP98 NXPE3 OCRL ODF2 OFD1 OGFOD2 OGT OPA1 ORC3 ORC4 ORMDL1 OSBPL9 OXR1 PABPC4 PACRGL PACSIN2 PACSIN3 PALM2AKAP2 PAM PAN3 PAPOLA PARP6 PARVA PASK PAWR PAXIP1 PBRM1 PBX1 PBX3 PCBP2 PCBP4 PCED1B PCGF2 PCGF3 PCM1 PCMTD1 PCNP PCNX1 PCNX4 PDCD4 PDCD6 PDCD6IP PDE4DIP PDE7A PDE8A PDIA3 PDPR PDSS1 PEA15 PEX10 PEX16 PEX19 PEX5 PFDN2 PFDN5 PFKFB3 PGM3 PHACTR4 PHC2 PHF11 PHF12 PHF14 PHF20 PHF20L1 PHF21A PHF3 PHF8 PHOSPHO2 PHYKPL PICALM PID1 PIEZO1 PIGF PIK3C2A PIKFYVE PILRB PINX1 PIP5K1B PISD PITHD1 PITPNB PKM PKP4 PLA2G12A PLAGL1 PLAT PLCL1 PLD3 PLEKHS1 PLPP1 PLXNB3 PMAIP1 PMEPA1 PNISR PNO1 PNPLA2 PNPLA8 POFUT2 POGK POGZ POLA1 POLG POLR3H PON2 POU2F1 PPARG PPFIA1 PPFIBP2 PPHLN1 PPM1A PPM1K PPP1CA PPP1R12A PPP1R13B PPP1R2 PPP1R3E PPP2R2A PPP2R5A PPP2R5C PPP3CB PPP4R3B PPP6R3 PPT2 PPWD1 PRDM2 PRELID3B PREPL PRKAA1 PRKAG2 PRKAR1A PRKCI PRKRA PRKRIP1 PRMT1 PROM1 PROSER1 PRPF39 PRPF40A PRPSAP2 PRRC2B PRRC2C PRRX1 PSMA1 PSMA2 PSMA4 PSMA6 PSME4 PSMG4 PSPH PTBP1 PTBP2 PTBP3 PTEN PTGER4 PTGES3 PTK2 PTMA PTP4A2 PTPMT1 PTPN12 PTPN2 PTPN4 PTPRC PTPRK PTRH2 PUF60 PUM1 PUM2 PWWP2A PXDN PXN PYM1 QKI QTRT2 R3HDM1 R3HDM4 RAB11FIP1 RAB1A RAB2A RAB30 RAB34 RAB40B RAB5A RAB5C RAB5IF RAB8B RABGAP1 RABGAP1L RABGEF1 RABGGTB RAC1 RAD1 RAD17 RAD23B RAD51D RAI14 RALGAPB RAN RANBP3 RANGAP1 RAP1B RAPGEF2 RAPGEF5 RARG RASA1 RASSF5 RBBP6 RBFOX2 RBIS RBKS RBM14 RBM14-RBM4 RBM15 RBM3 RBM39 RBM4 RBM47 RBM4B RBM6 RBMS1 RBMX RBPJ RBPMS RBSN RC3H2 RCAN1 RCC2 RCOR3 RDH13 REL RELA RELCH REPIN1 REPS1 RERE REV1 REXO2 RFC5 RFFL RGL2 RGS12 RGS2 RHBDD1 RHNO1 RHOC RHOH RHOQ RHOT1 RIC8B RIF1 RIMKLB RIPK2 RMDN2 RMP64 RNASEH2B RNASEK RNF111 RNF114 RNF115 RNF121 RNF13 RNF14 RNF146 RNF185 RNF216 RNF217 RNF24 RNF38 RNF43 RNF7 RNH1 RNPS1 RO60 RPE RPL10 RPL15 RPL18A RPL23 RPL3 RPL37 RPL5 RPL7L1 RPLP0 RPN2 RPS18 RPS2 RPS25 RPS3 RPS6KB1 RPS6KL1 RREB1 RSBN1 RSRC2 RSRP1 RTN3 RTN4 RWDD3 S100A13 SAE1 SAMD4B SAP30 SAR1A SARAF SAT1 SCAF11 SCAMP1 SCAPER SCFD1 SCHIP1 SCMH1 SCML1 SCOC SCP2 SCYL3 SDCBP SDHC SDR39U1 SEC11A SEC16A SEC22C SEC24B SEC24D SEC31A SEC61A1 SEC63 SELENOI SEMA3E SEMA4B SEMA4C SEMA6A SENP5 SENP6 SENP7 SEPTIN11 SEPTIN6 SEPTIN7 SERBP1 SERF2 SERGEF SERHL2 SERPINA1 SETD2 SETD5 SETD9 SETDB2 SETMAR SF1 SFMBT1 SFSWAP SGCD SGK3 SGSM3 SH3PXD2A SH3TC1 SH3YL1 SHOC2 SIGIRR SIK1 SIK3 SIN3B SIPA1L1 SIX5 SKA2 SKP1 SLAIN2 SLAMF7 SLC20A2 SLC25A14 SLC25A16 SLC25A17 SLC25A29 SLC25A30 SLC25A32 SLC25A36 SLC25A40 SLC2A11 SLC33A1 SLC35B3 SLC35E2B SLC37A3 SLC37A4 SLC38A1 SLC38A2 SLC38A6 SLC3A2 SLC41A2 SLC4A7 SLC50A1 SLC7A2 SLC7A6 SLC8B1 SLC9A7 SLFN11 SLFN12L SLU7 SMARCE1 SMC4 SMCHD1 SMG1 SMG7 SMIM14 SMIM7 SMPDL3A SMTN SMU1 SND1 SNRK SNRNP70 SNRPA1 SNRPN SNU13 SNX13 SNX16 SNX5 SORBS1 SORBS2 SP100 SP3 SPAG1 SPARC SPATA13 SPATA20 SPATA7 SPATS2 SPATS2L SPCS2 SPG11 SPIN1 SPOPL SPP1 SPRING1 SPRY1 SRD5A1 SREBF2 SREK1 SREK1IP1 SRP68 SRPK2 SRRM1 SRRM2 SRRT SRSF11 SRSF2 SRSF4 SRSF7 SS18 SSB SSH1 SSR4 ST13 ST14 ST3GAL1 ST3GAL3 ST3GAL6 ST7L STAG1 STAG2 STAM STARD3NL STAU1 STAU2 STEAP1 STEAP3 STIM2 STING1 STK24 STK25 STK3 STK38L STK4 STK40 STOM STRN3 STX16 STX5 STXBP5 SUB1 SUCO SUGT1 SULF1 SUN1 SUN2 SYNCRIP SYNE2 SYNGR2 SYT7 SYTL2 SZRD1 TAB2 TAB3 TACC1 TAF11 TAF2 TAGLN2 TAMM41 TANC1 TANGO2 TANK TAOK3 TAPBP TAPT1 TASOR2 TASP1 TATDN1 TBC1D10A TBC1D10B TBC1D14 TBC1D15 TBC1D2B TBC1D32 TBC1D5 TBC1D8 TBCK TBL1X TBL1XR1 TBPL1 TBX2 TBX3 TCEAL8 TCEAL9 TCF12 TCF7 TCF7L2 TCOF1 TCP1 TCP11L2 TCTN1 TDP1 TENT2 TEP1 TERF2 TES TET2 TFDP1 TFPI TGFBR2 THADA THAP1 THNSL2 THOC5 THTPA THUMPD2 TIA1 TIAL1 TIAM2 TIMCC TIMM17B TIMM8B TIMP1 TINAGL1 TJP1 TJP2 TLE3 TLE4 TLK2 TM2D3 TMBIM4 TMBIM6 TMCO6 TMEM106B TMEM116 TMEM119 TMEM120B TMEM123 TMEM150A TMEM161B TMEM168 TMEM18 TMEM218 TMEM222 TMEM234 TMEM263 TMEM39A TMEM50B TMEM51 TMEM62 TMEM63A TMEM9 TMPO TMTC3 TMX2 TNC TNFRSF10B TNFRSF12A TNFSF10 TNIP1 TNK2 TNRC6B TNS1 TNXB TOP2B TOP3B TOP6BL TOR1AIP1 TOR1AIP2 TP53BP1 TP53BP2 TPD52L2 TPM1 TPM3 TPP2 TPRG1 TPT1 TRA2A TRA2B TRAPPC10 TRAPPC12 TRAPPC3 TRIM14 TRIM24 TRIM26 TRIM27 TRIM28 TRIM3 TRIP12 TRIP6 TRMO TRMT11 TRPC1 TRPC4AP TSC2 TSC22D1 TSC22D2 TSEN15 TSFM TSNAX TSPAN7 TSR1 TSSC4 TTC12 TTC17 TTC3 TTC39B TTLL5 TTLL7 TTYH1 TTYH3 TUBA1C TUBB4B TUFT1 TUG1 TUT7 TXNDC11 TXNDC16 TXNRD1 TYSND1 U2SURP UBA5 UBAC2 UBAP2 UBE2B UBE2D2 UBE2D3 UBE2G1 UBE2G2 UBE2I UBE2Q2 UBE2S UBE2V1 UBE4B UBOX5 UBQLN4 UBR3 UBR5 UBXN4 UCHL3 UGP2 UHRF2 UIMC1 UPP1 UQCRB UROS USO1 USP10 USP12 USP15 USP21 USP25 USP3 USP34 USP53 USP54 USP9X USPL1 UVRAG VAV3 VCAN VCL VDR VEGFA VEZT VGLL4 VIPAS39 VMP1 VPS13B VPS26A VPS26B VPS29 VPS37A VPS37B VPS45 VRK2 VWDE WAC WARS1 WBP11 WDPCP WDR1 WDR26 WDR59 WDR6 WDR73 WDR77 WDR82 WDR89 WIPF1 WIPI1 WIZ WNK1 WRNIP1 WSB1 WWP1 XBP1 XIAP XPA XPNPEP3 XPO1 XPO6 YAF2 YAP1 YBX1 YBX3 YEATS2 YIPF1 YPEL5 YTHDF2 YTHDF3 YWHAB YWHAE YWHAQ YY1AP1 ZBTB25 ZBTB35 ZBTB38 ZBTB40 ZBTB7B ZC2HC1A ZC3H11A ZC3H14 ZC3H8 ZC4H2 ZCCHC8 ZDHHC16 ZDHHC5 ZEB1 ZFAND3 ZFAND5 ZFAND6 ZFAT ZFR ZFTA ZFX ZFYVE16 ZHX3 ZKSCAN8 ZMAT1 ZMIZ1 ZMIZ2 ZMYM2 ZMYM5 ZNF10 ZNF107 ZNF138 ZNF140 ZNF142 ZNF195 ZNF202 ZNF207 ZNF217 ZNF227 ZNF248 ZNF263 ZNF266 ZNF28 ZNF302 ZNF333 ZNF37A ZNF394 ZNF410 ZNF418 ZNF433 ZNF438 ZNF451 ZNF528 ZNF532 ZNF550 ZNF561 ZNF598 ZNF638 ZNF639 ZNF655 ZNF664 ZNF680 ZNF687 ZNF691 ZNF7 ZNF706 ZNF789 ZNF823 ZNF875 ZNF92 ZNG1A ZNG1B ZNG1E ZNRD2 ZNRF1 ZSCAN9 ZZZ3
Column: srep01689-s2.xls-S43b_MATS_overlap_GrpC-Group_C_SE_filtered_for_exons_that_show_higher_inclusion_counts_in_cancer_than_in_NBT
Caption: Supplementary InformationSupplementary Files

Genes (189): ABHD11 ADAMTS9 ADGRL2 ADNP AHCTF1 AKAP9 APOL1 ARFGAP1 ARHGEF11 ATAD2 ATR AUTS2 AXL B3GALNT2 B4GALT3 BCL11A BOC BPTF CALD1 CALU CASP3 CCM2 CCNB1IP1 CD44 CD81 CEP83 CLK4 CMTM7 COL1A1 COL6A3 CPSF4 CRIM1 DAP3 DAZAP1 DDX42 DIPK2A DLG1 DLG3 DOCK8 DST ECHDC1 ECHDC2 EEF1A1 EHBP1L1 EMP1 ENPP2 ENTPD1 ENY2 EPB41L2 EVC F3 FAM91A1 FAP FGFR1 FMNL2 FN1 GALE GATA2 GATAD2A GPR160 GRAMD2B GRB7 GSE1 GSTM4 GUCY1A1 HELLS HELZ HMGA1 HNMT IDH3A IFI44L IQCH ITGA6 JAG1 KCTD9 KIAA0040 KIAA1217 KIFC1 KLHL5 KRT15 KRT7 KRTCAP2 L3HYPDH LDHA LGALS8 LIFR LIMK2 LMO7 LRRC28 LRRFIP2 LTA4H MACROH2A1 MAP4 MCL1 MCM3 ME3 MLPH MPP1 MTDH MTERF3 MX1 MYO18A NAB1 NADK NASP NCALD NFASC NFAT5 NFIB NISCH NME4 NOD1 NUP58 ODF2 OFD1 OXR1 PABPC4 PAM PBX1 PBX3 PCM1 PEX19 PFDN2 PGM3 PLAGL1 PLAT PPFIA1 PPP1CA PPP2R2A PRKAA1 PROM1 PTK2 QKI R3HDM1 RANGAP1 RBIS RBMS1 RBPMS RPL10 RPL3 RPL5 RPN2 RPS6KB1 RSRP1 SAE1 SARAF SCOC SCP2 SEC24D SEMA3E SENP5 SLC41A2 SMC4 SMG7 SNRPA1 SNX16 SORBS2 SPATA20 SPATA7 SPATS2 ST3GAL1 ST3GAL6 STAU1 STAU2 SULF1 SYNGR2 TAGLN2 TCF12 TLK2 TOP6BL TOR1AIP2 TPD52L2 TRIM14 TRIM3 TTC3 TUFT1 UBE2S UBE2V1 USP10 VEGFA WWP1 YAP1 YBX3 YTHDF3 ZHX3 ZNF217 ZNF706 ZNG1A ZNG1E
Column: srep01689-s2.xls-S43b_MATS_overlap_GrpC-Overlap_1
Caption: Supplementary InformationSupplementary Files

Genes (151): ABL2 ACSL1 ACTN1 ADAM15 AHCYL1 AKAP13 AKAP9 ALDH3A2 ANKRD28 APLP2 AQP3 ARHGAP32 ARHGEF28 ASAP1 ATP11C AVPI1 BCL9 CAST CCDC50 CD109 CD47 CDC42BPG CEP57 CLSTN1 CLTC CMTR1 COL17A1 COL3A1 COL4A2 COL5A1 COL5A2 COL5A3 CUL4B DHRS1 DMKN DOCK9 DRAM2 DST DYM EIF3M ELMO2 ENAH ENG ENTPD6 EPB41 EPS8L1 EPS8L2 ERBB3 ESRP1 ESYT2 EXOSC8 FAM168A FERMT2 FLNA FLNB FRMD6 GNAS GNE GRHL2 GRIN2D GSTM1 GSTP1 HERC4 HMMR HYCC1 INPP4B ITGA2 ITGA5 ITGA6 KCNQ2 KIAA1217 KIF1A KIF21A KRT7 LARS1 LDHB LENG8 LIMA1 LIMK2 LPP LRP8 LSR MADD MARK3 MBNL2 MET MPRIP MXRA8 MYO1B MYO6 MYOF NAV2 NEDD4L NET1 NID1 NIN NME7 NPC2 NT5C2 PDE4DIP PITRM1 PLEC PLOD2 PNPO PPFIBP1 PRKACB PROM2 PRPSAP2 PSAT1 PTK2 PTPRK PXDN RAB25 RASSF5 RBBP8 RELCH RUNX1 SDK1 SEMA4A SLC3A2 SLIT3 SLK SMARCA2 SPTBN1 ST7 STK4 STS STXBP4 STXBP5 SULT1A1 TACC2 TAOK3 TCF12 TEAD1 TFCP2 TIAM1 TJP1 TJP3 TMPO TPD52 TPM4 TTC39A TUT7 UBE2J1 UNC13D USP53 UTRN VPS39 WARS1 XRCC4 ZNF106
Column: srep01689-s2.xls-S44_Lapuk_Supp_Table_1-Alternatively_spliced_genes
Caption: Supplementary InformationSupplementary Files

Genes (789): ABCA2 ABCC1 ABCF2 ABCG1 ABI2 ACACA ACACB ACAD9 ACCS ACOX3 ACTR5 ADARB1 ADGRA2 ADGRB1 ADGRL1 ADGRV1 ADIPOR2 AFAP1L2 AFF3 AGO3 AGO4 AGPAT3 AGTPBP1 AHI1 AKT1S1 ALAD ALDH1A1 ALG13 ALPK1 ANAPC4 ANK3 ANKMY1 ANKRD11 ANKS1A ANO1 ANXA9 AP3B1 APC APPBP2 ARHGAP17 ARHGAP40 ARHGEF16 ARHGEF18 ARHGEF19 ARL6IP1 ASAH1 ASAP1 ASAP3 ASH2L ASXL1 ATG2A ATG4B ATP10A ATP11B ATP2C2 ATP7A ATP9B ATXN1 AUH AUP1 AURKB AXL B9D1 BABAM2 BANF1 BCAS3 BCKDK BEX5 BICC1 BLTP1 BMP1 BMP5 BOC BOD1L1 BORCS7 BRAT1 BRF1 BTAF1 BTRC C1orf21 C3orf52 CA4 CA5B CAMK2D CAPN11 CAPN13 CAPN9 CAPRIN2 CARMIL1 CASP10 CBLC CCDC102B CCDC107 CCDC178 CCDC18 CCDC88A CCDC88C CCHCR1 CCL22 CCND2 CCNK CCNL2 CCNT2 CCT6A CD274 CD99L2 CDC42BPB CDCA2 CDK10 CDK13 CDK8 CEACAM19 CELF2 CEMIP2 CEP104 CEP112 CEP164 CEP19 CEP43 CEP78 CGN CHD3 CHD8 CHEK2 CHERP CHST7 CLASP2 CLIP3 CLN3 CLPX CLTA CNN2 CNOT2 CNOT6 CNOT6L CNTFR COBL COL7A1 COL9A3 COMMD1 COP1 COQ8A COQ8B CORO7 CPAMD8 CPNE8 CPSF3 CPSF7 CRLF3 CROCC CRTC2 CSNK1G1 CSPP1 CTBP2 CTDSPL2 CTSG CTTN CTTNBP2NL CYB5R4 CYP2R1 DAPK1 DCAF5 DDI2 DDX60L DEDD DEF6 DENND5A DENND6A DENND6B DGKD DGUOK DHX9 DICER1 DIMT1 DIP2A DLG5 DNA2 DNAJC13 DNAJC4 DOC2B DOCK10 DOCK11 DOCK6 DOCK7 DOCK8 DOCK9 DPAGT1 DPH6 DPP4 DPP8 DRC11 DRC3 DROSHA DTNA DUS1L DYRK1A EDEM3 EDRF1 EEF1D EEIG1 EFCAB7 EGFR EHBP1 EHMT2 EIF4A1 EIF4A2 ELMO2 ELN ELOC ELP5 EMID1 EMSY ENG ENO1 ENPP2 EPB41L1 EPB41L4B EPHX1 EPN2 EPS15L1 EPS8L1 ERC1 ERI2 ERMARD EVI5 EXOC2 EXOSC10 F10 F2RL3 FAAH2 FAHD2A FAM117B FAM234A FBXW11 FBXW7 FCHO2 FGD3 FGD4 FGFR2 FHIP1A FHL1 FHL3 FIP1L1 FLCN FLNC FMN1 FMNL2 FNTA FOCAD FOXJ2 FOXP1 FRA10AC1 FRMD4A FRYL FTO FUOM FUT8 FYN GAK GCDH GCLC GCN1 GLE1 GLMP GLYCTK GLYR1 GNAI1 GPATCH8 GRAMD4 GRIPAP1 GUK1 HAGH HAS1 HAUS8 HCFC2 HDAC5 HDHD2 HEATR5A HECTD1 HELZ HEPH HERPUD2 HEXD HGSNAT HMGN1 HMGXB3 HOXC10 HPS1 HPS5 HSCB HSDL2 HSPG2 HTT HYKK IFRD2 IFT54 IFT81 IGF1R IGF2BP2 IGSF9 IKBKB IL32 INPP4B INTS2 INTS3 IRAK4 ITCH ITGA9 ITGB6 ITPR1 ITPR3 ITSN2 JADE3 JAG1 JMJD7-PLA2G4B KANSL3 KATNIP KCNQ5 KDM4A KDR KIAA0513 KIAA0753 KIAA1217 KIF13A KIF1B KIF21A KIF3A KIT KIZ KLHL22 KMT2E KNSTRN KRI1 KYNU LAD1 LAIR1 LAMA2 LARGE1 LARP1 LARP1B LARS1 LCORL LDB2 LDLRAP1 LEF1 LGALS7B LGR4 LHPP LIMK1 LIMK2 LMO7 LNX1 LPCAT2 LPCAT4 LPP LRBA LRRC1 LRRC28 LRRC45 LRRK2 LTBP2 LTN1 LY6K LY75-CD302 LYPD6B LYRM9 MACROD1 MACROD2 MADD MAGI1 MALT1 MAMDC2 MAN2A2 MAP2K2 MAP3K2 MAP4 MAP4K3 MAPK11 MAPK8 MAPK8IP3 MAPK9 MARK2 MAT2A MAVS MBD5 MBOAT1 MCF2L MCM5 MDN1 ME3 MED12 MED14 MED24 MED6 MEF2C MEF2D MEIS2 MELK METTL17 METTL22 MGA MGLL MGRN1 MGST2 MICALL2 MID2 MIPEP MKRN1 MLH1 MLKL MLLT10 MLXIP MMRN1 MNMIP1 MPDZ MPND MPRIP MRE11 MRPL24 MRPL35 MRPL55 MRS2 MRTFB MS4A4A MSH5 MSI2 MTF1 MTHFSD MTOR MTR MYCBP2 MYEF2 MYH10 MYO18A MYO9A MYO9B MYSM1 NAA16 NAA25 NBAS NBEAL1 NBPF3 NCAPD2 NCAPG2 NCBP1 NCOA6 NCOA7 NCOR1 NCOR2 NDUFS7 NELL2 NF2 NFIA NFIB NFU1 NFXL1 NIN NISCH NLK NMRK1 NOTCH3 NPHP3 NR4A1 NRG2 NRP2 NT5C2 NTRK3 NUBPL NVL OCRL ODF2L ORC3 P2RY10 PABPC1 PABPC1L PACRGL PALD1 PALS1 PARD3 PARM1 PARP16 PARP2 PARP3 PATJ PCGF5 PCP2 PDE1A PDE4DIP PDIA3 PDIA5 PDPR PDZK1 PEBP1 PER3 PEX1 PFKFB4 PGBD1 PGK1 PGS1 PHACTR2 PHF12 PHF14 PHF21A PHKA2 PHLDB2 PHLPP1 PI4KA PICK1 PIEZO1 PIK3C2B PIK3C2G PIKFYVE PIP5K1B PKP4 PLCB3 PLCG2 PLEKHA6 PLEKHG3 PLEKHG4 PLK3 PLXNA1 PMM2 POC1B POLG POLI POLR2F POM121 PON3 POT1 PPFIA3 PPIP5K2 PPL PPP1R12A PPP1R12B PPP3CB PRKDC PRPSAP2 PRRC2C PSIP1 PSMD12 PTCD3 PTOV1 PTPN13 PTPRE PTPRG PUS7 PYROXD2 R3HDM4 RAB3IP RABGAP1L RABGGTA RAP1GAP RAPGEF6 RASEF RASSF5 RAVER1 RBFOX2 RBM11 RBM17 RBM19 RBM41 RBM47 RBMS3 RC3H2 REEP4 REPS1 RERE REV3L RFX1 RGL1 RGS19 RHBDF1 RHOT2 RICTOR RIPOR2 RMC1 RNF14 RNF216 RNPC3 ROBO1 ROGDI RPL21 RPLP0 RPS24 RPS4X RPS5 RPSA RPTOR RRAS2 RSAD1 RSRC2 RTTN SCAPER SCUBE2 SDCCAG8 SEC14L1 SEC16B SEMA3B SEMA3D SEMA3E SEMA3F SEMA6C SET SETD4 SF3A3 SFI1 SFPQ SGIP1 SGSM2 SH3BP2 SHROOM1 SIRAL2 SLC25A38 SLC35F2 SLC36A4 SLC37A1 SLC38A12 SLC4A3 SLC6A9 SLC9A1 SLTM SMG5 SMG9 SMURF2 SMYD1 SNRPN SNX29 SORBS2 SORCS2 SORL1 SP110 SPACA9 SPAST SPATA6 SPEF2 SPHK2 SPOPL SPOUT1 SPTAN1 STAB1 STAC STING1 STK10 STK11IP STK39 STUB1 STXBP3 SUPT20H SUSD4 SUV39H2 SYMPK SYNE1 SYNE2 SYNJ2 SYTL1 SYTL2 SZT2 TAF1A TAF1C TAF1D TAF2 TANC1 TANC2 TANGO2 TANK TARS2 TBC1D22A TBC1D5 TBCD TCAIM TCEA2 TCEAL7 TCERG1 TCF12 TCF4 TCOF1 TCP1 TCP11L2 TCTN2 TDRD3 TEAD1 TEP1 TESC TESMIN TFAP2A TFPI THOC2 THUMPD2 TIAM1 TJP1 TLK1 TM2D3 TM7SF2 TMEM117 TMEM126B TMEM131 TMEM267 TMEM39B TMEM45B TMEM63A TMEM71 TNFSF12-TNFSF13 TNRC18 TPD52L1 TPR TRAF5 TRAPPC10 TRAPPC6B TREX2 TRIM24 TRIT1 TRMT1 TRMT11 TRMT1L TRPM4 TRRAP TSC1 TSLIG1 TSR1 TTC21B TTC27 TTLL12 TYK2 UBE2D1 UBE2E2 UBE4B UBN1 UBN2 UBR4 UCHL3 UEVLD UHRF2 ULBP2 ULK4 UNC119 UPF3B USP14 USP25 USP28 USP3 USP32 USP4 USP48 UTP20 UTRN VIRMA VMO1 VPS11 VPS13A VPS13C VPS13D VPS36 VPS8 WASHC2C WDR19 WDR5 WDR7 WIPI2 WNK2 WRAP73 WRN WWC2 YAP1 YBX3 ZBTB34 ZBTB41 ZBTB48 ZC3H13 ZC3H7A ZCCHC2 ZCCHC4 ZDHHC13 ZER1 ZFAND2B ZFYVE26 ZMYM6 ZMYND19 ZNF185 ZNF431 ZNF45 ZNF528 ZNF544 ZNF562 ZNF609 ZNF714 ZNF83 ZP3 ZSWIM7 ZW10
Column: srep01689-s2.xls-S44_Lapuk_Supp_Table_1-Unnamed_1; srep01689-s2.xls-S45_Bemmo-splicing_ej; srep01689-s2.xls-S46a_Dutertre_S2-GroupsABC; srep01689-s2.xls-S46b_Dutertre_S3-GroupsABC; srep01689-s2.xls-S47_Watson_deregulated_isoform-splicing_yes
Caption: Supplementary InformationSupplementary Files

Genes (21): DOCK9 ELMO2 ENG EPS8L1 INPP4B KIAA1217 KIF21A LARS1 LIMK2 LPP MADD NIN NT5C2 PDE4DIP PRPSAP2 RASSF5 TCF12 TEAD1 TIAM1 TJP1 UTRN
Column: srep01689-s2.xls-S44_Lapuk_Supp_Table_1-Unnamed_2
Caption: Supplementary InformationSupplementary Files

Genes (56): AFG1L AGRN ARG1 ARID1A CLK1 COP1 DRG1 EHD1 EIF4G1 FMR1 GDPD3 GOLGA1 GOLGA4 H3-3B HNRNPH1 HSF1 HUWE1 IFT172 IL18R1 IVNS1ABP KRIT1 LRRC8D MAPK8IP3 NFIB NFKBIZ NISCH NPEPPS NPR2 NUDCD3 PAIP1 PARP11 PFDN4 PLEKHA3 PPIP5K2 R3HDM1 RAI14 RAP1GDS1 RBFOX2 RBM39 RPL23 RSRC2 SATB2 SESN1 SIRT7 SLC1A5 SLK STAG1 SUPV3L1 THOP1 TKT TM4SF5 TRIM26 VPS37A WDTC1 ZFAND5 ZFR
Column: srep01689-s2.xls-S45_Bemmo-Gene_Id
Caption: Supplementary InformationSupplementary Files

Genes (5): COP1 MAPK8IP3 NFIB NISCH RSRC2
Column: srep01689-s2.xls-S45_Bemmo-Unnamed_3
Caption: Supplementary InformationSupplementary Files

Genes (209): ABCC9 ABCD1 ABTB3 ACAD11 ADAM33 ADCY3 ADCY4 ADD3 ADSS1 AFAP1L1 ANGEL2 ANGPT1 ANK3 ANO6 ARHGAP8 ARHGEF28 ARHGEF3 ATG4C AZIN1 B4GALNT4 BABAM2 BCL2L11 BLTP1 BRSK2 CADM1 CALD1 CALU CAPZA2 CASP1 CAV1 CD164 CD44 CELF1 CEMIP CENPP COL12A1 COL18A1 COL1A2 COL6A3 CPXM2 CRBN DBN1 DCLK1 DCN DMTN DNM1 DST DTNA ECE2 ECT2 EDA2R EEF1E1 ENOX2 ENPP2 EPB41 EPB41L3 EPS8L2 ESPN F13A1 FANCI FBLN1 FBXL2 FGFR1 FGFR2 FGGY FHOD3 FLT1 FN1 FRMD4A FUT8 FYTTD1 GART GAS7 GHR GNAO1 GNB5 GOLM2 GPHN GPM6B GPN1 GRIP1 HBP1 HDGFL3 HLA-DMB HSD17B11 HSD3B7 HTATIP2 HTRA1 IFT20 IL33 IRAK1 KAT2B KDM2B KDM5B KIFC3 KIRREL3 LGR6 LRP8 LRRC49 LRRC75A LRRCC1 LY6E MALT1 MAP6 MASP1 MBNL2 MED24 MEF2A MEIS2 MFAP5 MFGE8 MLLT3 MSH3 MSL3 MSR1 MTREX MTUS1 MUS81 MYO1B NDST3 NET1 NGEF NOL4 NPNT OLFM1 P2RX6 PAX6 PCDH18 PCDHGA12 PDE4D PDGFRB PDK1 PELI1 PJA2 PLEKHA7 PLP1 PON3 PORCN POSTN PPIP5K2 PRRX1 PRSS16 PSMG2 PTPRM PTTG1 RAB6A RAI14 RAMP3 RARS2 RASSF6 RIF1 RNF130 RPF1 RTN4 RUNX1 SCAMP5 SCARA5 SEC22B SEMA3C SEMA5A SENP1 SFXN4 SGMS1 SH2B3 SH3KBP1 SH3RF1 SKIC8 SLC27A1 SLC35D4 SLC38A2 SLC44A1 SLC7A2 SLC9B1 SLTM SMARCA2 SNED1 SPAG9 SPINT2 SSR3 ST6GAL1 STAB1 STN1 STRN3 STX3 SULF1 SYNM TCF12 TCF4 TFRC TIAM1 TLE2 TLE6 TMEM87A TNFRSF9 TNFSF12 TNIK TPM2 TSLP TTLL5 UAP1 UBA7 UGGT1 UGT1A1 USP19 ZDHHC2 ZEB2 ZNF280D ZNF365 ZWINT
Column: srep01689-s2.xls-S46a_Dutertre_S2-Official_gene_symbol
Caption: Supplementary InformationSupplementary Files

Genes (17): ANK3 BABAM2 BLTP1 DTNA ENPP2 FGFR2 FRMD4A FUT8 MALT1 MED24 MEIS2 PON3 SLTM STAB1 TCF12 TCF4 TIAM1
Column: srep01689-s2.xls-S46a_Dutertre_S2-Unnamed_3
Caption: Supplementary InformationSupplementary Files

Genes (76): ANO6 ARHGEF3 ATP1A3 ATRN BABAM2 BLTP1 BMP1 CAMK2D CAP1 CAPZA2 CD44 CLSTN1 CNOT2 CNTF CP CPQ DOCK10 EML1 EPB41 EPHX1 EVI2B FGFR1 FGFR2 FMNL1 GHR GRK6 HBP1 IL33 JMJD8 KANSL1 KDM6B KNTC1 LAMA5 LCN2 LPAR1 LPP MAP3K7 MARK2 MBNL2 MED24 MLLT3 MRC2 MSR1 NUDCD1 ORC5 P2RX7 PELI1 PLEC POSTN PRC1 PRMT3 PRRX1 PTGS1 PTTG1 RAI14 RBP1 RLIG1 SAAL1 SEMA5A SLC16A3 SLC44A1 SLTM SMG6 SPTBN1 STRN3 STXBP3 SYNE1 TAF1D TEP1 TTLL5 UBTF UEVLD UGGT1 USP14 VPS8 ZEB2
Column: srep01689-s2.xls-S46b_Dutertre_S3-Dutertre_genes_with_alternate_exon
Caption: Supplementary InformationSupplementary Files

Genes (17): BABAM2 BLTP1 BMP1 CAMK2D CNOT2 DOCK10 EPHX1 FGFR2 LPP MARK2 MED24 SLTM STXBP3 TEP1 UEVLD USP14 VPS8
Column: srep01689-s2.xls-S46b_Dutertre_S3-Overlap
Caption: Supplementary InformationSupplementary Files

Genes (26): ATM BCL2L1 BIRC5 BRCA1 CASP3 CCN1 CD44 CSNK1D CYP27B1 DNMT3B ERBB2 ESR1 ESR2 ETS1 FGFR2 FKBP1A GHRHR GSTZ1 HMGA1 MCL1 PRKDC SHC1 SPP1 SRA1 TNC VHL
Column: srep01689-s2.xls-S47_Watson_deregulated_isoform-Watson
Caption: Supplementary InformationSupplementary Files

Genes (37): APP BCAS1 BTC CADM1 CCL4 CD40 CLIP1 DBF4B DDR1 DNMT3B DSC3 ECT2 F3 FANCA FGFR2 FN1 GOLM2 HMGA1 HMMR INSR LIG3 LIG4 MCL1 NOTCH3 PAXIP1 PCSK6 PLD1 POLB PTPRB RUNX2 SHC1 STIM1 SYNE2 TLK1 TUBA4A UTRN VLDLR
Column: srep01689-s2.xls-S48_Venables-ADAM15
Caption: Supplementary InformationSupplementary Files

Paper: PMC3631769 (part 11 of 12)
